Paper: PMC4539015
Gene lists read by software from the paper's tables and supplementary files (Rummagene). Names were converted to human gene symbols, whatever the organism studied; row order is not kept.

Column: mv-v21-857.nxml--Chimerical_sample; mv-v21-857.nxml--Chimerical_MID
Caption: point mutations found with the Sanger method were detected in the five chimerical samples (**Table 2**)  Mutations detected for each of the chimeric samples using multiplex PCR and next-generation sequencing1PRPF31IMPDH12CRX3PRPF8RP14PRPF35PRPH2
Genes (7): CRX IMPDH1 PRPF3 PRPF31 PRPF8 PRPH2 RP1
